Paper: PMC5994323
Source: Rummagene, which extracts columns of genes from supplementary tables. Genes are given as human symbols even where the study used another organism, and not in the table's order.

Column: BMRI2018-3574534.nxml--Unnamed_2
Caption: evaluated by the five calculation methods (Degree, EPC, EcCentricity, MCC, and MNC) were listed (**Table 4**)  Top 10 genes evaluated in the PPI network using five calculation methods (MCC, MNC, Degree, EPC, and EcCentricity) and employing CytoHubba in CytoscapeSTAT3IRF4CD44IL2RACCND2CFLARBATFNFKBIZMMEETV6
Genes (10): ETV6 MME HOPX CDK14 IRF4 CCND2 STAT3 CFLAR IL2RA CD44

Column: BMRI2018-3574534.nxml--Unnamed_4
Genes (10): STAT3 IL2RA IRF4 LMO2 MME CFLAR CCND2 CD44 CDK14 ETV6

Column: BMRI2018-3574534.nxml--Unnamed_6
Genes (10): HOPX BATF IRF4 CCND2 MME IL2RA STAT3 ETV6 CFLAR CD44

Column: BMRI2018-3574534.nxml--Unnamed_8
Genes (10): BATF NFKBIZ IL2RA CD44 STAT3 ETV6 CFLAR MME IRF4 CCND2
